Paper: PMC10319845 (part 8 of 8)
Gene lists read by software from the paper's tables and supplementary files (Rummagene). Names were converted to human gene symbols, whatever the organism studied; row order is not kept.

Column: mmc5.xlsx-231_siE_siRA_siRB_down-siRelB_Down
Genes (695): GOLIM4 TAX1BP3 SEMA3C CSF1 NDE1 DNAJB1 VPS53 RBL2 SHMT1 TNS3 PRR14 PIP4K2A RCSD1 OSBPL10 UNC13B PRKX IL15RA NR2F6 NSD2 ZNF704 SCAMP4 PIGB GLI2 EIF5A2 RABGAP1L GTF3A PPIL1 PIK3CA TAF5L YIPF5 YEATS4 ATP2B4 SNX6 CLIP1 NDST1 DOCK1 PHTF1 CEP55 STN1 MZT1 HSP90AA1 NFIX SPPL2A CREBBP SLC41A2 FAM219A SUSD1 MYADM CMTM3 OPA3 ZNF804A CDH4 RAB2A SVIL CA12 DNM1L TIMELESS SUCLG2 NADK SNTB2 XRCC5 DPP3 WNT5B AP3S1 HMGA2 ZNF714 SMARCD1 KIAA1549 CRACR2A TGFBR2 PRSS22 GALNT11 PLPP2 RTN2 SHLD2 POMGNT1 ERO1A SLCO4A1 TGOLN2 EXOC6 SMPD1 KCNQ5 OSBPL1A PTPRA ELK3 COMMD8 SHKBP1 MAP4K4 FAM171A1 MFSD6 SUFU RAP1GDS1 PCBP4 RHOBTB2 NRP2 RAP2B MAN1A1 PSMG2 MACF1 IARS2 ITGA6 FUT8 VIPR1 ARF3 FBXW8 LIMS1 TMEM164 GLS TMEM44 DLG5 PCTP TANC2 UBE2E2 EDIL3 HIC1 HEXIM1 GFM2 SORCS2 COL6A3 ZFYVE21 ZNF430 PUDP ADGRG1 CHST10 TRIOBP TMEM170A ARL15 PDE4A MAP1B VANGL1 TIMP2 RNF145 APCDD1L RCAN3 DOCK9 TBC1D9B BCKDK KAT2B ANXA4 GALNT5 ME1 FAM168A ZNF138 SLC38A1 RHOB VTI1A CAV1 SIPA1L3 SGPP1 JADE2 MKNK2 POLDIP2 DOCK5 PXDN FARP1 EXT1 CKAP4 CRACD DGKD FLNB MPZL1 GALNT12 LARP4B C6orf120 MLXIP CAND1 IL17RD KDM4B DHRSX KIAA0930 MFHAS1 CHST15 GPX7 NCOA3 EPS8 IDS PSD3 PEMT MYO5A KLHL29 EMP1 THBD FN1 PNMA1 TPM4 GRIK4 MBD6 CCNYL1 CDCA8 TLN2 APOL6 FBXO27 TCEA1 COL13A1 OGDH RDX SRSF10 MBD5 NME6 GRB2 NACC1 PTGR1 AFAP1 HECW2 SF3B2 LPGAT1 CAVIN1 MYD88 USP34 ATL1 EBPL PRXL2A HMGB1 TNRC18 BMAL2 PRR3 MVB12B PARVA FOSL2 ANTXR1 RAB31 THSD4 GLE1 MTDH SRSF4 DSE EFNB2 WASF2 PTBP3 CTBP2 CDC27 SLC11A2 AREL1 GNPTAB OSTM1 CNIH3 CAMK1D GBE1 MED16 EEIG1 EGFR TBC1D22A GSN ZNF114 IQGAP1 SCARB2 AURKA EMP3 TTC7A ARF6 PRMT2 PLEKHB2 RIN3 SNAI2 RPS6KB2 B4GALT1 GNB1 PIP4P2 HDGFL3 STX3 SRD5A1 ARHGAP22 FZD8 CRTAP ACTG1 CCP110 FOXRED2 CARMIL1 ACAT1 SPIDR NEK1 CPNE1 SPRY2 ACTR8 WNT9A FBN1 HP1BP3 MINPP1 JAZF1 ZNF703 P4HA2 TNFRSF10A CNOT8 KAZN ANK2 PDCL3 TUBA1A C11orf24 ACTN4 CTSC ACTB PPP1CA ANGPT1 ARPP19 ACTR1A PHACTR4 FCF1 CLIP2 ZNF385A PLEC EMB LITAF MAP4 NCF2 MORC4 LIMA1 UQCRC2 TPM1 CREB3L1 CUL7 SLC9A7 AK4 MTCL2 PLXNA2 RTN4 GALNT7 DNM2 ZNF621 ARSI PTMA TAOK3 VEZF1 ECE1 EXOC5 PRKAR2B GNAI2 GAS6 SYNJ2 NGFR PCDHGB2 EEF2K VPS36 CFAP97 MFSD12 RASSF3 DALRD3 EDN2 DDR1 ARHGAP31 PPM1A ACBD6 CCNY STK24 ZNF721 MAML2 FLRT2 GTF2I CSGALNACT2 BICRAL GOLGA4 ESYT2 PTPRE F2RL1 GPC1 GNAO1 FRMD4A CLPTM1 SUPT3H COL8A1 CHST11 EFCAB14 MAPK13 SEC24D DUSP4 UBE2L3 LHFPL2 AK3 RETREG2 HDLBP OTUD4 SERPINH1 ARHGEF11 CUX1 GTF3C6 RAP2C LTBP1 MYH9 MICALL1 PITPNM2 STS L1CAM RAB11FIP1 AFAP1L1 AFDN DDAH1 NCK2 ATP8B2 MAL2 RASA3 IMMT AHCYL2 SMYD3 SLC44A2 ATXN7L3B SH3RF3 PLCL2 RYBP MYO9B ARSJ USF2 KCTD12 SOCS1 TGFBR3 CELSR1 EIF2D CAST RBBP8 RIN2 DELE1 SNX9 SMARCB1 STAT5B TIAM2 TMEM245 EXOC4 ABLIM3 PDIA4 CSTPP1 ABR KCNN4 SLC37A2 OTUB2 XPR1 JDP2 STK3 S100A2 COPS7A SLC38A12 PACS1 PLEKHA3 ATP1A1 VPS35L PRR11 TMED2 LRRC61 RALGPS1 SH3GLB1 PPARG SH3D19 ZDHHC4 SLC35F3 ZFP90 PRELID1 SLCO3A1 MED14 NFIC CD276 NRROS HPCAL1 CTIF SPRED1 FAM114A1 TMEM216 NPRL3 NDEL1 PRXL2C MMS19 RBM3 GINS2 LMNA CABLES2 BMPR1A TBC1D1 COPG1 RAC1 APBB2 SH3BP4 ATAD1 WSB1 PFKFB4 KIF20B ENDOD1 BCL9L CCDC15 EDEM1 SCOC CCDC3 PPP6R1 FXN CASK BACE2 PGGT1B DOCK10 CYB5R4 PDSS2 SMARCA4 METTL9 AHNAK PGAP6 TUBB PRKACB PAFAH1B1 ANKH RNF135 NMT1 SUMO2 CEMIP WIPF1 CASP7 EPHB2 TNRC6C NPAS2 EXOSC1 ATP9A SH3TC2 SMPD4 G3BP2 CDK14 PFKL P2RY2 DAG1 GLTP STEAP3 PLEKHM2 MAD1L1 KLF13 PITPNM3 CDK16 NDRG3 LAMTOR1 CFDP1 ZNF395 CDC50A BTBD1 ENPP1 FBXL17 ITPKB C5orf24 WWP1 MSRB3 DPYSL2 RPL7L1 COPG2 DGKZ AIDA DNAAF9 MARVELD1 HSPA5 BRD9 TMEM129 FAM53B AGPAT3 PANX2 LEPR FAM20C PLXNA1 ARPC5 GCN1 PMP22 SSH2 SLAIN2 AHCYL1 HEBP2 UXS1 FZD6 PPP3R1 ARMC8 ACTR3 SF3B1 EML4 PTPN9 H6PD SYNE3 TRERF1 AGAP1 TRIM47 LRRC58 F2RL3 RHOD ITGB5 YEATS2 SEMA4D PNPLA6 ZNF787 DPYD MAN1A2 MEGF9 DNAJB12 BAZ1A HMGN4 HADHA PDHB GNB4 LRFN3 ADCK2 ARRB1 EIF4G3 B4GALT2 TENM3 CUL1 MAN2B2 ITPR3 WBP11 NIPSNAP2 PHF2 ERCC6L2 ZBTB7A USP40 USP19 CDK5R1 CDKN2C DOP1B CRTC1 TENT4A CHTF8 FILIP1L CPLANE1 PDP1 PCBP2 MTFMT BAG2 TMEM214 CLMP ULK3 CLIP4 SNX21 VEZT SKIC3 AP5S1 ZBTB43 ADSS2 PODXL BHLHE40 ROCK2 OLFML2A VGLL4 ANP32B VPS8 AHNAK2 HSD3B7 SGMS1 PAPSS2 CALU DIAPH2 TGFB1I1 UFSP2 ZNF598 IPO9 PPL ITGA2 ZNF532 FNBP1 C2CD2 TPM3 TBC1D5 KDELR1 VSTM2L C18orf54 UTRN USP11 DYNC1LI2 FARS2 IGF2BP2 CARM1 CPPED1 NR3C1 TMEM185B COMMD7 FAM120A ADORA2B OPA1 ABCC10 DNAJC6 NADSYN1 CALR LRRFIP1 CORO2B BMPR2 UBE2F BUD13 SRPK2 ST3GAL2 UBASH3B ASF1B TMEM183A ARHGEF1 BCL2 NHSL3 PGAM5 TM9SF4 PGM1 THRA H4C9 SCAMP2 KLF6 PBRM1 MRC2 PIAS4 RBMS1 MAMLD1 RBMS3 TRAM2 STARD3 PRAG1 SCARA3

Column: mmc5.xlsx-231_siE_siRA_siRB_down-siEZH2_Down
Genes (1771): GFM1 NCKAP5L ZNF562 WWP2 PEX5 SNRPD1 ZNF844 TRIP12 CHEK1 XPO5 SRSF6 VIRMA GINM1 LNX2 INPP5K PHF6 FAM13B TIMM9 NF2 PIP4K2C KCNK1 LIAS SCML2 NUP214 TSC22D2 BEND3 NME1 NBPF3 SPATA2 SLC25A24 H3C12 MRPL30 PDS5A SURF2 CNOT1 ZFAND2A RBIS CENPO EIF3M DGUOK ALG2 RCBTB1 TUBE1 BTF3L4 ARL8B SHOC1 CYCS ZBED6 RBM26 PPHLN1 DMBT1 IRS2 STRAP LGALS8 TRIM33 IL1A GAS2L3 LPP PPP4C ANKHD1-EIF4EBP3 HCFC1 SMC3 RALA NFYB ZNF260 ACER3 TGIF1 TNK1 SLC25A13 ZNF638 MALT1 TRIM35 TULP4 RPL17 BAZ1B ILF3 LPL MTFR1 MOCOS UBE4A CSRP2 NCAPD2 CAMTA1 NDUFA3 KRABD4 RPS6KA5 RAB3IP HUWE1 PPP6C SLC1A3 GOT1 MCM6 VMA21 TMEM45A RMC1 CPT1A PDCD11 RNASEH2B RHEB TRAK1 ZNF10 FDPS PACS2 WBP2 UBE4B SDAD1 ARID3B VDAC2 KHDC4 RPSA ARRDC3 SETD2 CILK1 TLCD4 REXO4 ENTPD6 ZNF322 AQR SCAF4 ZNF417 GOSR2 MCM8 RSKR CBX1 FMN1 PARD6B KLHL24 CHD1L WAC NAF1 RGS16 GRPEL2 CFAP298 KIF21A PFKM LOC102724428 COPS8 MTREX CREBZF CYB5D1 ALG3 CWF19L1 KIAA1671 LDLRAD3 ZNF324 PIGY RSRC1 DYRK1A HDAC3 MCUR1 QTRT2 AIMP1 ZNG1A AP5B1 SSB POLR3F SLC5A6 IQCC RNF144B SRSF3 UVRAG ACAD8 TFAM CDH2 ABL2 UTP3 PPCDC XRN2 CERS6 GARIN5A MAX ARAP2 DDI2 NLE1 ANKHD1 DHPS LMNB1 EDRF1 SRSF11 CACYBP TEAD4 ARHGAP11A COBLL1 USP7 BRF2 ABRAXAS2 RCL1 CNST H2AC4 SLC26A7 RALGAPA2 IRS1 FADS1 POLE OARD1 WNT3 CYP1A1 SOCS4 TRMT11 SEC23IP EMD IRF6 ZBTB6 SDE2 DIPK2A TRRAP ZFYVE26 COPS4 PLCB4 IFRD1 WDR76 AKT2 NT5C2 MST1R LSM11 SOX9 SURF6 LUZP1 CDC6 ZNF93 FDFT1 RCHY1 CIAO2A AHCTF1 CUL4B HS3ST3A1 MRPS16 PDK3 ZNF852 ZNF346 AP1G2 SCO1 MYSM1 ATE1 RB1CC1 DDX19A MRPS9 REPS2 RPS6 EYA4 ASB7 BTG3 DHX36 PSMD5 ARB2A SLBP TSLIG2 SF3A3 RNASEH2C GFER SLC7A6 TFDP2 EFTUD2 RPL27A DMKN CTDSPL2 NKAPD1 MIX23 MED12L ICAM1 NT5DC3 CCNE1 PRMT1 RDH11 SYNE2 DOHH YLPM1 CHFR PPT1 RPLP0 YJU2 RPL9 POMP C1orf116 ZMYM4 RPS23 ZNF740 RBM38 SMARCC1 CEP83 YTHDF2 PPM1L MYEF2 PRPF38A RCN2 PQBP1 FST HNRNPA1 PTDSS2 PLA2G4A CCNL1 NDFIP2 TGDS ATP6V1A AVPI1 FHIP1A SELENOT L2HGDH SMYD5 DBF4B MBTD1 CHCHD2 INTS9 PHF8 MCM4 XRCC3 GSE1 OLA1 GPATCH4 SKA3 IMMP1L HTR1D RHPN1 ASXL1 GLS2 HERC2 ZFAND1 CSRNP1 UCHL5 WDR20 BCAS2 CDH1 SLC35H1 MDN1 TNPO2 UST WDR81 RPS6KA1 ESCO1 LRRC1 USP36 CXCL16 CLSPN GPRC5A EXPH5 PBX2 CD164 ZNF442 OGA PSMA3 SINHCAF ZNF45 RPL22L1 ASNS PSIP1 EEIG2 LARS2 PELP1 SPINT1 SLC1A4 API5 AKAP19 UBE2D2 INTS10 MGA ZNF263 GCLC SPECC1L MNS1 UFM1 MTFP1 TBC1D12 PPIE COL12A1 DENND1B UTP11 CRIM1 DPH3 PACC1 ZNF195 PTHLH HOOK1 TBC1D15 ZNF331 WDR73 E2F2 MRPL44 PRRC2C M6PR FBXW11 ARID2 GNL3 SNX30 NLRP2 FAM216A RAB5IF FLAD1 RIOK3 ERH RBMS2 HNRNPA2B1 KIF2C GOLT1B METAP1 ARFGAP1 BICC1 RTKN HDAC2 RNF44 BCL7A KLHL5 CEP97 TCF20 IP6K1 ZFYVE27 EIF3E HEMK2 MTHFS ARHGEF5 NBDY FBXW2 EAPP STYK1 ECT2 GCDH ZNF90 WDR74 DPH2 TIGD2 KHSRP NF1 SLC25A15 RRS1 NAXE EEF1G PPP1R9A RLIG1 FGD4 ZNHIT3 PABIR1 IFT20 EIF4G2 CLP1 VMA12 ATXN1L MRFAP1 RIF1 RABEP1 PM20D2 G6PC3 PELI2 CDC25A FAM241A STK4 BLTP3A KDM7A RBM12B VWA8 ECHDC1 DYNLL2 DDX31 ABTB2 PEF1 PTS TMEM268 KATNBL1 KRR1 ABCA5 STK35 MEX3C PDP2 SLC27A2 PTPDC1 TIFA VAMP2 MBTPS2 CBLB TTPAL UBAP2 SOWAHB PSMG1 FBXO41 AMD1 MXD1 TAF8 GLRX5 MRPL13 PSMD1 SIMC1 NEDD1 ST6GALNAC5 ATP6V0A2 WTAP RAB8A RNF103-CHMP3 LARP1B ZRANB1 MTUS1 FZD5 NRARP TFCP2 AIF1L HELZ HSD17B12 CHM RHOV C2orf68 GPSM3 CDC42 MAPKAPK5 ZBED4 NUP98 LRBA VPS26A STARD7 TMC5 C3orf38 PLAGL2 NOP56 SP140 DHX15 NUP153 WDR46 CDK7 ARHGAP32 ALKBH6 SPG21 MTG2 PRSS3 DNA2 MAP3K9 RPL23A C9orf85 ZNF585B POLR2A AKT1S1 EPAS1 SLC22A5 DHX37 FOXM1 ATM CANT1 PUS3 CBX3 FTH1 GATC PTPRR ZNF420 OSBP ATXN7L1 RNF138 ZNF587 PABPN1 PDZD8 NDC1 ADNP2 RAB9A ID3 MTBP ELOC CR2 KLHL18 RMND5B TTC17 GDF15 MRPL39 ZNF490 RRM2 NR1D2 STIP1 ZNF507 PTPN11 NOL8 SEC23A IRF5 GATAD2B ZNF283 GPD2 SLC25A32 TBC1D20 ZNF544 ACBD7 MTMR1 PTOV1 CSE1L E2F8 RNF185 MYORG ECE2 RBMX ZNF626 TYW3 SLC29A2 ZC3H12A TRMT10C METTL2A BSDC1 IL12A YTHDC1 AIRIM TRIM37 EIF3A FBXO9 STOX1 GRB7 H2BC14 SPEN HSPA13 SLU7 KAT7 TNRC6A NOP58 RBM33 DDIT3 IBA57 CSNK1E PMS1 RBM19 ZDHHC6 RTCB SON SPPL3 NUP54 SHQ1 DCAF1 FASTKD3 PAICS CLTC ZNF586 PICK1 WARS2 TRIO CSKMT ATAD5 ARHGEF28 DMAC1 TPRA1 MARVELD2 CA5B AIMP2 RAB8B IFNLR1 VDAC1 IDI1 CYRIB CDCA7 MED4 POLR3K TPRKB LEPROTL1 HASPIN SNRPF FAM111B GON4L ARV1 PSMC1 BLOC1S2 INAVA UPP1 HMGCS1 NT5C3A STK38 EIF2B2 ELK1 DUT GDE1 TRIT1 RASSF1 POLR2B DDA1 BAG1 MGST1 MRM3 DERL2 MASTL PMM2 TMEM184A CLNS1A TIGD1 RAVER2 RFT1 ATF5 SHROOM3 GOLGB1 NR2C2 ZNF180 ZNF608 ZCCHC4 TMEM39A YARS2 ZBTB44 IMP4 SPRING1 SLC9A8 ZNF652 BBS5 AGK MSH6 TMPPE OXSR1 ARPC5L SUPT16H NISCH LCOR SRSF1 CENPV CASP4 RIT1 PLS1 RADX PISD ADAT2 BTRC SERPINB2 FAM89B DDX6 CNOT6 ALG8 ZNF480 SAT2 DNAJC17 TBC1D30 PSMA5 PYURF ZC3H18 DDX1 GSR EYA3 DNAJC25 GTPBP1 ZFP30 NOL10 H4C1 RPA3 EXOSC2 RNF121 SLC25A44 PTPN1 FUBP3 DLC1 BRIX1 THAP5 RNF169 TESK2 METTL15 MED26 GPN3 H2BC18 SEC22B PPP1R11 CCDC186 ZBED11 TSPYL2 SEC24A RAPGEF2 TOX RRAD MRM1 KMT5B LANCL1 AHCY SCARB1 DDB1 SNRPG ZBTB14 ZNF527 ARPC1A CXADR TPD52L1 THADA DDN TRMT13 KIAA0040 ATG13 XPO6 TMEM260 FANCM CDC5L CLPB NCBP2 BRPF1 H2AC1 CNN2 CNNM3 TMEM45B PITHD1 RANBP2 RBM15B SNX8 TRIM16 CUL5 C2CD3 CD2BP2 CDKN1A LOXL3 ZC3H12C ELOVL7 EIF2S1 OXCT1 DESI1 GLCCI1 SND1 PRPF38B C15orf61 ZNF571 ZNF33A MAP7 MDH2 MRRF EIF4A1 SLC45A4 LETM1 ZDBF2 DDX46 MOB1A USP49 WDR4 TMEM81 ANKRD10 ZNF699 CNOT9 MCPH1 PSMA7 ZNF639 SLC3A2 CTNNA1 PTPRK TMEM150A USP1 DEPDC1B PDRG1 IL6 TM9SF3 ZNF525 ANKRD18B SSX2IP EEF1E1 DUSP11 TIMM13 FHDC1 AKAP11 UBL7 EP400 NADK2 GEMIN5 ALKBH8 EXTL2 SP6 CEBPZ SF3B4 ANKS1A TXN TSPAN3 BDNF PACRGL CARNMT1 C19orf25 TP53 HAUS6 ASNSD1 FBXO25 UBFD1 SCMH1 PRR13 MTIF2 CCNG1 TGS1 MCM10 AUNIP LTN1 CIPC POLE3 NME7 TENT4A NXPE3 VDAC3 CEP152 PCF11 ZNF664 MAF1 TDG TOMM70 TNFSF18 GET4 PALS1 IDH3A SLC7A11 ORC6 ICOSLG PSMD8 GIGYF1 EPB41L5 ZNF644 AP3M1 OVOL2 PPARD MRPL49 THUMPD1 CUL4A TEX10 TMEM186 ZNF12 PFAS RRP12 GUF1 RPP30 COQ7 GTF2H1 UGDH FBXO21 PHTF2 ZKSCAN8 IQANK1 OSGIN2 NUDT3 MAU2 NKX3-1 POLR1H MED10 DENND4B KDM6B PPP4R3B SRXN1 NCAPH MBOAT7 TTLL5 PATJ DNAH14 OXR1 RIPK1 BCL2L2 CREG1 RNPS1 ADNP CHMP4C RNMT CDC42SE2 QTMAN MRPS30 E2F1 E2F3 ODR4 TMCC1 ADGRF1 LMO7 F2R SSBP1 NUS1 CYB5R5 EPB41 DIO2 CHORDC1 MB21D2 FOXO3B ZNF850 ANKRD18A PARN RCOR1 RBM25 ZMAT2 PRKCZ TRUB2 LAMP3 PSENEN LARP4 FKBP9 AGO3 TMEM25 METTL5 NUP210 CNOT4 RBBP9 RBM17 SRCAP HNRNPDL EARS2 ZNF121 HSPA4 CCT3 UCP2 CA2 BAG4 GADD45A LANCL2 RMND5A UNC45A VPS13A SAR1B H2BC3 PIP5K1C PPM1K IPO5 ETS2 KCTD7 SRPK1 UTP15 FAM117A ZNF772 NFXL1 ZDHHC21 ASCC3 UTP14A LIPG DARS2 PHF3 ATXN2 SDHD DSEL ZNF142 NAPB PRPF40A ZNF761 ARID5A UQCC3 SYDE1 EPPK1 TMED9 SVIP MTPAP TRNT1 KDM2A CTR9 TRA2A EID2 LPAR1 KCTD10 RELT MITF BCL2L2-PABPN1 PRKACA GPR87 SNRPB2 CIP2A TUT4 OTUD6B GLRX3 SLC20A2 NUDT14 SRP19 TICRR ALKBH5 INIP PDCD10 AARSD1 PPP2R2D MRPL19 NOL9 LSR MIEF1 FAM120AOS FAM241B SRSF7 POLR1D SAMD12 COMMD9 JTB COX15 C1orf198 DAZAP2 MRPL47 CXCL2 RPE PRKAA2 MSL2 CDC26 RPL15 WDR75 PAIP2 RBM27 TMEM126B CISD1 R3HCC1L COA6 ZNF770 ATP6V0C SLC12A8 GID4 ATP6V1C1 DDHD1 LUC7L3 CDC40 SLC25A19 KIF18A POLD3 TENT4B ZNF302 KLHL11 THEM6 ZNF266 TRAF2 CDS1 ZC3H15 ZNF445 SMN1 GPR63 RPS3A FKRP HAUS1 NSMCE3 ABLIM1 F11R NARS1 NARS2 LAMC2 CUTA HPS4 DDTL KPNA3 YY1AP1 MAP7D3 IPO4 ARHGAP42 TSPAN13 GIGYF2 H2BC5 PRPS1 INTS14 UBE2D3 PINX1 NOP53 SNRNP27 USP39 LPAR2 KCTD1 CCNT1 MRPS2 ARHGEF35 SELENOI SMG7 ITPKC RBM39 MRPS25 SLC35A2 PRRG1 KLHL21 MRPL45 XK RBMXL1 HEATR3 METAP2 FBXL20 FERMT2 NSA2 ZNF33B MRPS17 H2AZ1 PCID2 NUAK1 TMEM182 NAP1L1 KARS1 COQ8A H3C1 CNBP HELLS LONP1 HEATR1 VAC14 RNF43 PAIP2B H2BC1 ARHGEF18 RPL21 TPP2 JADE3 IL23A ANKRD17 UPF1 RBM22 RBAK WDR77 RINT1 TRMT1 CHKA PLD6 ZSCAN12 TFPT FJX1 DPY19L3 TRIM27 ZNF232 NOAZFP POLR2C CARHSP1 SYS1 TMEM38B TBC1D24 SLC45A3 TRAF4 GPAM TRAP1 PHKA1 PRKDC ASB13 RPAP2 NAXD ZSCAN25 ZCCHC10 BRCA2 SLFN13 ELF1 NUP160 CNOT7 PSEN1 PRPF3 DCAF10 SPCS3 DCLRE1C PGD CLDN1 SRSF5 ISCA1 FEM1C SCLY TNFRSF21 ENY2 SEPSECS BEX2 KDM4A ZNF460 NUP133 RUNX1 ZNF165 SH2D3A SUPT6H FAM168B ZNF281 SETD1A ZNF250 RBM18 PCK2 RABGAP1 RDH13 DNAJA3 FLCN DDX52 SEC11C AAGAB HPSE ANKRD11 ZC3H7A SACK1B MRPL35 ZZZ3 MCOLN2 TERF1 DUSP2 GCFC2 COX7A2L PHLPP1 ZNF274 PWP2 GSTP1 EXOSC8 DPM2 ITPRIPL2 UBL3 SH2D5 TGIF2 KLF12 ZNG1E PTAR1 TIMM17A DDX10 MYCBP2 POLB DNAJC11 CENPA C8orf33 RRAGB ZNF354B MEF2D LTAP1 KIF23 NCAPD3 MAP3K2 PAXBP1 BUD23 MMS22L AK6 PNO1 UBP1 YTHDF1 TRIM68 MRPL20 BMS1 PLPBP CDK8 TMEM168 NUP42 TMA16 AP2M1 RAPGEF6 PDE12 DMXL1 MROH1 ESRP2 KRT18 SLC25A26 PSME4 NAA15 GABARAPL1 MYH10 TMEM248 TSPAN12 RPS3 GPKOW PTBP2 RNASEK PREPL UTP20 ZNF57 SUZ12 RRP1 ZNF48 ATG2B SMG8 ZDHHC9 TXLNA PAXIP1 MTRF1L GFPT1 TYMS HELQ ZNF451 CBLL1 POLR1G F2RL2 ABI2 MUSK PPRC1 LTO1 MED30 PSME3IP1 EED NEU1 CHCHD7 NUAK2 SLC25A17 GTF3C2 BCLAF1 LGALSL MRPL42 LRRC8B STARD10 NDUFAF4 DCAF17 SLIRP CCNG2 ZNF649 ARHGEF16 ZBTB39 H4C2 CFAP20 KPNA6 BRD7 MISP ZNF594 USP53 RPL34 EZH2 CASP2 OCRL SMCR8 LEF1 TCTN3 SDHC NIFK ARIH2 GTPBP8 TMF1 SUPV3L1 RPL13A EGR1 RPL22 ALDH1A3 HHEX TRAPPC2 SMPDL3B LDHB SIK1 PXMP2 MRPS35 ZNF736 TTLL4 NCR3LG1 GULP1 TRAF7 PRMT5 PTGES2 ACOXL ATAD2 RPL7 OSGIN1 SMIM15 ANKRD46 RANGRF NEDD4L PPA2 ACP1 HMGXB3 CAPZA2 SLC39A8 ZDHHC23 CHN1 MKI67 E2F5 BKGD GNL2 UROS NASP SEL1L3 YWHAQ FANCB DNTTIP2 ZDHHC13 LPXN TLE1 HNRNPH3 SLC19A2 RAB11FIP4 SEPHS2 UBAP2L ZNF625 LSM12 ZDHHC17 PIK3C2A TXNL4B BLM IFT52 NFE2L1 ALS2 NAA25 SYBU MAP3K14 PPM1D GADD45B NEU3 ALDH16A1 DUS4L CCDC6 PCNP RFXANK SLC25A25 TMED8 AKTIP KANSL3 SMG5 EIF4B ERBIN ZCCHC14 PSPC1 LLGL2 TUBGCP3 ZC3H8 MOAP1 PEA15 NLK MKKS BCL2L13 JPH1 PRKAB1 TAF11 TPD52 C11orf58 ZBTB21 MAFK GHITM LETMD1 TRIM39 BRMS1L DHX35 VIPAS39 XPNPEP3 TUFT1 RAB33B NECAP1 RABGGTB POLR2D CEP41 SAAL1 HIVEP2 HMGB2 AHSA1 BIRC5 TMEM156 ACTBL2 SFMBT1 LOC102724594 PPP4R1 DNAJB4 UBE3A SENP6 TAF1A PDAP1 PTCD3 ARHGAP29 LIMCH1 SMIM13 TXNL1 NPAT ECPAS HNRNPU H2AC14 RPS13 SH3BGRL2 WDR45B CCT6A RPS27 PDE10A B3GNT3 RAE1 NR2C2AP CHAF1B POMK TAF2 NAT9 UPF3B FAM117B TRIM29 LARP1 MFSD2A ZNF384 CAMSAP3 SNRNP48 NMT2 NIPA2 ORMDL1 PRRG2 NEDD8 RARA RC3H2 C2orf15 MLLT6 CDC45 ALMS1 DHCR24 TASP1 ENTR1 SDR42E1 MRPS15 SETD5 ABRACL GTPBP3 SACS ABCF2 SLC43A2 MTRR ETNK1 LYN SMIM7 UBE2N H4C8 FANCA PEG10 IMPA1 ERVMER34-1 LSM3 ZNF587B WDR25 FAM169A MIS12 ZNHIT6 RPL35A MCMBP NCDN DNAJC16 POGK STMN1 PKP2 TXNDC16 ATF3 RRM1 QSER1 RPS25 ING3 PLEKHA8 FLG CCDC43 GMPS AXIN1 MORN4 SERBP1 MPZL3 SS18L2 SLC25A38 INKA2 USP38 ZFP62 CHML AP2S1 ARIH1 NCBP1 NDUFB3 PCBD2 TMX2 RBM28 CENPN AADAT MSH2 LIMK2 PALB2 USP13 TXLNG POC5 PRPF4 MED7 ATP6V0B SLC46A1 PDIK1L UBR4 PIK3C3 KAT6A RPA2 THOC5 EPM2AIP1 FERMT1 RBM15 URM1 ZNF875 VCL ZNF589 HNRNPL DNAJB2 CHAF1A TPTEP2-CSNK1E SREK1IP1 CDK20 ERG28 TIMM10B HIRA PDPR ZSCAN32 UQCC1 CHMP4A CNOT3 RNF114 STIL NSMF AKAP10 MED9 FBXO34 ARL14 EPCAM RFC2 ANKEF1 ESF1 TSC1 IMPDH2 ZNF670 FASTKD5 GPT2 DDX47 TMEM167A MECP2 RFC3 TAF1D RAP1GAP2 RSBN1 DHX34 SNX24 DSTYK EIF4EBP2 AIFM2 RAD54L2 FBXL13 BOD1L1 LRPPRC ADGRA3 BRD4 NUTF2 AMER1 INTS15 TAF4B COA7 DDX55 BRAP RPL24 HKDC1 PSMD12 ZKSCAN5 DDX28 UPF2 METTL16 HES1 KIAA0753 ZNF3 MCCC2 EIF2AK4 TTC21B H4C3 SAP18 ZC3H13 AMMECR1 NCOA7 COX19 SF1 SAP130 CHCHD3 TNPO3 TIMM23B FTO EAF1 TASOR2 SMG6 SCML1 ZNF607 NATD1 PDCD2L FEM1A TIMM44 H3C2 ADGRV1 SMC1A KHDC1 MLF1 RMP64 TIGD7 TCERG1 TOLLIP EXO1 NOP2 SOAT1 OSBPL2 OBI1 SIRAL2 SRSF2 TK2 CLUH ALDH18A1 RPL10 KATNB1 RPL23 LRRC8D SNU13 ZNF780B PPIP5K2 ZNF286A RRN3 PSMC5 MICOS13 DERL1 SLC16A1 RPS5 RBBP6 PNPT1 RPS29 SNAPC1 MTOR TFB2M SIK3 CBX2 ZNF473 POLR3H CLASP2 PFKFB2 TFCP2L1 BIRC6 RPUSD4 VWDE MYL12A PTPN3 DNER PRKAR1B DUSP6 NEDD8-MDP1 GINS3 GUCD1 SGTA PPM1G AARS1 UTP18 HSPE1 RFK ZNF629 EPG5 ELP2 TMEM201 RPS10-NUDT3 CWC22 TIPIN

Column: mmc5.xlsx-231_siE_siRA_siRB_down-siRelA_Down_siRelB_Down
Genes (170): MSN GRB10 H2BC12 TSNAX BUB3 SERTAD2 VEGFA CCBE1 KCMF1 DCAF7 YWHAH ZEB1 STX2 CHMP2B NCAPG2 TSPAN9 TCF3 PLPPR2 DCPS TRIM8 PABIR2 CORO1C CDA ACLY ZBTB38 RAB7A GMDS ERRFI1 TUBB6 PRNP STC1 APPL1 SRPRA SLC39A6 CRLF3 CNDP2 GNPDA1 CDC42EP3 FRMD5 TMEM158 GLUD1 SHTN1 KMT5A EPHB4 ZCCHC2 SAMD4A PFKP SLC9A1 RAB12 ARHGAP18 AFF4 SEPHS1 PTP4A2 RAPGEF1 KIF5B NDRG1 DUSP22 SMURF2 SRM DNAJA1 GNA12 PTPRF DUSP7 CKS1B HIF1A NXN LOXL4 CLDN4 TBC1D9 E2F7 PRKAG2 CTDSPL OAT B3GNT5 MSANTD3 CDCP1 MGLL DCBLD2 MORF4L1 AREG STAC ABCB10 LPCAT1 JAG1 NOTCH1 CCDC50 CENPK ALCAM PDK1 TET3 KLHL4 RAI14 DESI2 ARHGEF3 PRKCA DNAJC8 MRPS6 TNIP1 SLC25A43 TBC1D25 TNPO1 RNF115 MAP2K1 TAF9 DVL1 GTPBP6 STK40 ILDR2 GCNT2 USP14 SCRN1 SLC37A3 B4GALT5 CPED1 PANX1 AFG2A CHSY1 IGFBP3 ABHD5 GJA3 YWHAZ MRGBP EHF SPNS2 MYO19 TMOD3 TMED5 EIF2A VAPB AMOTL2 RSU1 RAD23A DAP TGM2 UBE2S AP1S2 IRAK1 EFHD2 RBFOX2 NET1 CSK TIMP3 TSR1 EIF2AK1 PALLD TERF2IP LIF ELF4 NFATC2 TMCC3 SCFD2 NCS1 RTN3 ZFP36L2 SDC1 PDGFC CCDC47 ROR1 PLAT PTBP1 NRAS VEGFC ANKRD52 NEGR1 BNIP3 PCGF5 IFNGR2 TRIP13 YWHAG TMEM250

Column: mmc5.xlsx-231_siE_siRA_siRB_down-siRelA_Down_siEZH2_Down
Genes (301): SAA1 SEC23B CAMSAP1 XRCC2 LYAR MAT2A MRM2 BCAT1 ANKRD27 EPOP IPO7 NOLC1 MYC RCC1 NUCLEOLIN CRCP IFRD2 TMEM64 ADM NUDCD1 MCM2 DAP3 NFKBIB PURB KPNB1 ISOC1 MTX3 SKP1 NPM1 DKC1 GOT2 PPTC7 MRPL3 RIOK1 UBA2 P3H2 SSRP1 EIF5B TMEM9B METTL2B ADAMTS6 CPSF7 FANCI HNRNPD WRN LAS1L SPAG1 ME2 RSL24D1 ANKRD33B NAT10 NUP205 POLR3C DNAJC9 HPS5 PVR TIMM50 CCN2 PTDSS1 SLC25A22 RBM8A HOXB9 TIMCC GAR1 UTP4 PRPF19 GPATCH8 TTF2 MCM7 SMG9 WWC1 NOP16 WDR43 LZIC G3BP1 PHB2 NOL6 LDHA NIP7 PSMC3IP CLCN7 PDXDC1 ANKRD1 CDC37 PHF5A POLR1E XPO7 PUM1 YARS1 UBE2D4 EIF2B3 AGPAT5 ENOPH1 AP1AR SMARCA5 MFAP3 ZPR1 CDCA5 MTHFD1 NSUN2 UNKL BIRC2 FRS2 BCCIP MBD4 MCM3 IVNS1ABP NFKB1 CDCA7L TMEM138 TOMM40 BYSL FEN1 GATAD2A SLC7A2 RPL10A MDM2 ATF4 RPF2 E2F4 YRDC STX7 SLC1A5 PIP5K1A PLA2G12A HSP90AB1 RPIA DCAF16 PDXP PIM3 CCNC PPP1R15A CRY1 INSIG1 ADCY3 NFKBIE PUM3 TAF9B EHD4 POM121 GNPNAT1 NOC3L PITPNB KPNA4 YDJC C1QBP FAT3 PPME1 GTPBP4 UBIAD1 MYEOV B3GALNT2 URB2 ARL4A CCDC86 IL24 PRPS2 ANGEL2 CCNH TWNK RBBP4 TSN GMEB2 PPP1R15B NEK7 INPP5A ZFAND3 C2CD2L TRMT61A SLC41A1 MMGT1 TRA2B NUP88 GGCT TFRC NUDT21 TMEM106C PCNX4 DHCR7 RUVBL1 DAZAP1 SOCS3 SLC25A33 EVI2A ERN1 DDX21 KCTD5 AP3M2 AEN ZNF24 BIRC3 CHMP1B KCTD9 PDHX PES1 MRPL4 TUG1 EEF2 NOCT NUP93 HNRNPAB POLR2H TAB2 FARSA MTHFD2 GEMIN4 PPFIA1 PMAIP1 LRATD2 EIF2S2 SAA2 VPS37B MPV17L2 NFKB2 TARS1 DPM1 BZW2 ADGRG6 TOP1 PUS7 EIF1 ZFP91 BNIP2 GJA1 SRF DNAJC5 CCT8 CD83 NOP14 PIGA CSNK2A1 CHERP GRPEL1 WDR36 CAD ETF1 DKK1 SPRTN MFN2 CDK2 NIPA1 CCT4 ZWINT BICD2 CSF2 NUP188 DDX18 MFN1 EIF5 CTPS1 ATF1 EBNA1BP2 MCL1 EXOSC9 CLCN4 MIMS1 SART3 PDE8A TOMM20 MPHOSPH6 HNRNPC RRP9 CCT7 EXOSC5 CTH IFT56 SLC12A2 STRN4 SNRPE SNRPD3 GRWD1 PSME3 OAZ2 CENPU HNRNPA0 RBM12 PYGL LIN7C PFKFB3 ZBTB35 SYNCRIP PPIF MRPL11 UNG MOSPD1 PA2G4 WDR3 GID8 HAUS2 GART HDGF MAFF DENR FRMD6 MYBBP1A WSB2 EIF4H IL11 ODC1 NEMP1 TSR2

Column: mmc5.xlsx-231_siE_siRA_siRB_down-siRelB_Down_siEZH2_Down
Genes (152): USP9X TRPM7 NIBAN1 POLA1 SERTAD4 PAN3 CD2AP AP3D1 WBP1L FAF1 SFPQ PTPN2 MREG SETD3 MON1B ANAPC1 PTPN21 TCOF1 AKAP12 MLLT1 REXO1 RNF4 CSDE1 POFUT4 NSMAF LSM5 FAT4 SUDS3 THBS1 PKP4 SACK1H SAE1 MICB FUT4 RRP1B AGO1 GPR176 MCOLN3 DICER1 ZCCHC7 BLTP2 PTEN HMGN2 PKP3 FOXN3 CSNK2A2 MAEA DENND5A THAP12 CELF1 FAM20B ANO6 TGFA MAFG OPHN1 DENND1A GXYLT1 BIN3 GABPA WRNIP1 TACC2 DEK NOTCH2 MED22 PERP INSR UBQLN1 RAP1B TBK1 TP53BP2 CMPK1 RAD51AP1 YBX3 POGZ RNF130 GRK6 OFD1 STX17 POGLUT3 SNX5 OSBPL11 AZIN1 ADK CHD1 CIZ1 SZRD1 CALD1 ZNF317 MBP ITGA3 HDAC9 CDK12 GLOD4 IL1R1 ILRUN MRPS27 FBXO17 GDI1 MACROH2A1 CTNS PHF19 TMBIM6 HIPK2 GRK2 RAD21 CAMSAP2 E2F6 TXNRD1 GOLGA7 PRMT6 PABPC4 ANXA3 PRDM4 CCNJL KRT7 DDHD2 CRTC3 SCD STAG1 MARCKS LCP1 ZDHHC18 ZNF680 KLF4 DIAPH3 PRKAA1 ADAMTS12 ARL4C DSP PPIB SLAMF7 REPIN1 PHLDA1 CCL28 SRP9 HS3ST3B1 FANCD2 MYOF UAP1L1 ZNF146 GLO1 HAS2 SSU72 TIAM1 NPLOC4 ASB2 DIAPH1 TRIB2 TFPI DCTD BCAP29 LIMK1

Column: mmc5.xlsx-231_siE_siRA_siRB_down-siRelA_Down_siRelB_Down_siEZH2_Down
Genes (73): SDC4 NUDT15 TBC1D4 RND3 BOD1 TMX3 TTL EHD1 BRD2 SLC43A3 CMSS1 USP22 ZNF777 RELB NOL11 CD55 SSH1 RAD54L SNRPA1 FOXK2 CHMP3 ABCF1 LMNB2 SLC7A1 NUP50 CENPQ OGFRL1 CCND1 TFDP1 SLC2A3 ACACA PRKAR2A MARK2 URB1 TBL1X TACSTD2 TMEM41A CHRAC1 CDK4 IARS1 NFYA TRIM44 SRP72 MRPL37 BCL7B HSPA9 RANBP1 JOSD1 FSTL1 UBE3C EIF3B PAK1IP1 MTHFD1L GEM ANKRD28 CDK6 HSPD1 SLIT2 TTC7B WNK1 RAN EIF4G1 SMURF1 C5orf22 PSMD11 AK2 RRAS2 SENP2 DUSP5 TGFB2 MAPK14 CCN1 PRRC2A
